Paper: PMC11852313
Gene lists read by software from the paper's tables and supplementary files (Rummagene). Names were converted to human gene symbols, whatever the organism studied; row order is not kept.

Column: biology-14-00200.nxml-Table_1-Target
Genes (6): CDH1, COL1A1, CRP, EZR, LYN, MAPK8
